Source: Rummagene, which extracts columns of genes from supplementary tables. Genes are given as human symbols even where the study used another organism, and not in the table's order.

Genes (9): CYP1A2 CYP2A6 CYP2B6 CYP2C19 CYP2C8 CYP2C9 CYP2D6 CYP2E1 CYP3A4
Column: v1.xml-Table_1-Enzyme

Paper: PMC5656517
